Paper: PMC7593518
Source: Rummagene, which extracts columns of genes from supplementary tables. Genes are given as human symbols even where the study used another organism, and not in the table's order.

Column: fneur-11-570830.nxml--Gene_name
Caption: MFSD2A, ANKLE2, CIT, WDFY3, COPB2, KIF14, NCAPD2, NCAPD3, NCAPH, NUP37, and MAP11 (MCPH1–25, respectively) (**Table 1**)  Overview of OMIM-listed MCPH genes (as of April 2020)MCPH6MCPH7MCPH8MCPH9MCPH14MCPH2MCPH3MCPH4MCPH5MCPH13MCPH17MCPH20MCPH25MCHP1MCPH10MCPH11MCPH16MCPH21MCPH22MCPH23MCPH24MCPH12MCPH15MCPH18MCPH19
Genes (25): KNL1, KIF14, NCAPH, NCAPD2, NUP37, WDR62, NCAPD3, STIL, CEP135, CEP152, CIT, MCPH1, CDK6, ZNF335, MFSD2A, CPAP, COPB2, CDK5RAP2, WDFY3, SASS6, TRAPPC14, ASPM, CENPE, ANKLE2, PHC1

Column: fneur-11-570830.nxml--Disease_ID
Genes (23): KIF14, CEP135, STIL, CENPE, COPB2, TRAPPC14, PHC1, MFSD2A, SASS6, NUP37, NCAPH, CPAP, WDFY3, WDR62, ASPM, NCAPD2, CIT, CDK5RAP2, ANKLE2, ZNF335, NCAPD3, CDK6, CEP152
